Gene lists read by software from the paper's tables and supplementary files (Rummagene). Names were converted to human gene symbols, whatever the organism studied; row order is not kept.

Genes (18): CD96, CCL5, NKG7, STMN1, GZMA, CD69, IL7R, CST7, CD3D, H4C3, NCOR2, LTB, CD3E, CD2, CD52, HMGB2, KLRB1, IL32
Column: tcr-14-09-5777-supplementary.pdf-1-T_cells

Genes (13): TF, MT1M, FGG, APOA2, GC, ALB, HP, FGB, MT1E, MT1G, TTR, MT1B, AMBP
Column: tcr-14-09-5777-supplementary.pdf-1-Hepatocytes

Genes (20): RAMP3, FLT1, HYAL2, PLVAP, IFI27, CAVIN2, ADM, CRHBP, RAMP2, TCIM, OIT3, DNASE1L3, FCN3, ENG, TM4SF1, GNG11, AKAP12, CLEC1B, CLDN5, APOLD1
Column: tcr-14-09-5777-supplementary.pdf-1-Endothelial_cells

Genes (20): CD163, C1QA, SLC40A1, FTL, C1QB, FCGR3A, MS4A4A, PLD3, CXCL3, C1QC, IGSF6, CTSD, GPNMB, SELENOP, LGMN, CTSB, FOLR2, MS4A7, RNASE1, LIPA
Column: tcr-14-09-5777-supplementary.pdf-1-Macrophage

Genes (20): TPM1, SEPTIN4, COL3A1, COXFA4L2, COL1A2, DSTN, RGS5, CALD1, MYLK, MYH11, MFGE8, ACTA2, IGFBP7, TAGLN, ACTG2, CSRP2, ADIRF, MYL9, TPM2, SPARCL1
Column: tcr-14-09-5777-supplementary.pdf-1-Smooth_muscle_cells

Genes (20): S100A9, FOS, LYZ, S100A12, FCER1A, CLEC10A, FCN1, RGS2, VCAN, IL1B, GPR183, TPSB2, LST1, C1orf162, CD1C, FPR1, S100A8, JAML, MNDA, AREG
Column: tcr-14-09-5777-supplementary.pdf-1-Monocyte

Genes (12): MZB1, SDF2L1, PPIB, HSP90B1, H1-4, JCHAIN, XBP1, SEC11C, ISG20, PIM2, H4C3, SUB1
Column: tcr-14-09-5777-supplementary.pdf-1-B_cell

Genes (18): CPNE3, CPVL, SNX3, CD74, S100B, BIRC3, TXN, CLEC9A, CCR7, IRF8, LGALS2, LSP1, CST3, C1orf54, IDO1, RGCC, WDFY4, NOPCHAP1
Column: tcr-14-09-5777-supplementary.pdf-1-DC

Paper: PMC12554493
